Paper: PMC10919888
Gene lists read by software from the paper's tables and supplementary files (Rummagene). Names were converted to human gene symbols, whatever the organism studied; row order is not kept.

Column: glae002.nxml-Table_2-Gene_Symbol
Genes (19): PYGM, COL3A1, ASPN, COL5A1, FBP2, ATP2A1, FN1, COL1A1, COL1A2, PGAM2, SFRP2, SFRP4, CTHRC1, CALML6, COL5A2, CASQ1, FNDC5, GAMT, MYL3
